Paper: PMC12373777
Source: Rummagene, which extracts columns of genes from supplementary tables. Genes are given as human symbols even where the study used another organism, and not in the table's order.

Column: 41598_2025_Article_16450.nxml-Table_1-Gene_symbol
Genes (21): AKT3, BNC2, CORO1C, EPCAM, ESRP1, EVC2, FAF1, FGFR1, GAK, GRHL2, IFI30, LRBA, PHLDB2, POLE2, PPP4R1, QKI, SFMBT2, UTRN, VRK2, YPEL2, ZFPM2
